Paper: PMC6325075
Gene lists read by software from the paper's tables and supplementary files (Rummagene). Names were converted to human gene symbols, whatever the organism studied; row order is not kept.

Column: WJSC-10-146.nxml--UniProt_SWISS-
Caption: which are expressed by ADSCs, have a strong angiogenic effect on liver tissue[83-85]. Table **2**  Relationship between angiogenesis protein secreted by adipose-derived mesenchymal stem cells and liver cirrhosisPROT IDPAI1FSTL1POSTNMMP2TSP1TIMP1FBLN3MFGM
Genes (7): EFEMP1, FSTL1, MFGE8, MMP2, POSTN, SERPINE1, TIMP1
